Gene lists read by software from the paper's tables and supplementary files (Rummagene). Names were converted to human gene symbols, whatever the organism studied; row order is not kept.

Genes (172): CNTN4, OR2L2, OR5D13, FSCB, ZNF778, NCKAP5, COL24A1, DNAH14, CADPS2, SCN3A, CNTLN, ESR1, ZNF208, ZNF480, PRKN, PEG3, ZNF530, OR5H1, CASP5, ZNF107, OR2C1, RECQL4, TFAP2D, ASMTL, REG3G, ZNF765, SIPA1L3, ANKRD30A, DYNC2H1, SLC24A2, ZNF773, SERPINB7, KRTAP19-1, ZNF816, PCDHB12, KCNH7, LRRIQ1, ZNF235, LPP, OR5L2, ZNF91, ZNF134, SPEF2, MLIP, CTNND2, TLR4, DGKB, ST6GALNAC3, SACK1B, ZNF600, CDH15, GCG, THSD7B, PPP1R1C, ZNF354A, ST6GAL2, OR2L3, PLCXD1, GPC6, PCDH15, MALRD1, DDX51, OR5F1, ANO5, PKHD1, OR5AS1, ADAMTS5, PXDNL, KCNQ2, FOLH1, STPG2, GALNT9, ADAP1, ZNF347, CNTN5, OR5L1, DOCK1, TMEM132C, KRTAP19-3, IL15, AGBL1, MCTP2, KRTAP19-2, SERPINB3, SHISA6, CTNNA3, PCGF3, TMEM52, ZNF835, ZNF443, LRRN1, DDX53, GRM7, ZNF432, ZNF665, TMEM117, MZF1, ZNF844, ABCA13, ZNF211, RUNX1T1, CEACAM20, SIPA1L2, ZNF44, OR5T3, SEC16B, POLE, IFI44L, TRIM49B, OR6F1, ZNF468, MUC5AC, KRTAP11-1, GHR, BMP5, VN1R2, NEK10, OR4X2, ZNF534, PRIM2, ZNF611, CNTNAP4, TRIM28, SAMD12, MGAM, ZNF544, FMN2, ARHGAP32, ZNF875, MUC5B, MUC19, ANK2, HCN2, ZNF83, EPM2A, DLC1, CTNNA2, KRTAP10-10, RBMS3, NAV3, RARB, CSMD1, MAP2K6, AJAP1, ZIM2, ZNF676, CYP2C19, NPAP1, KRTAP10-12, ZNF804B, XIRP2, TAS2R1, ZNF543, OR2W3, UGT2B28, ZNRF4, CCDC141, GRM6, C10orf90, TRIM64C, SGCZ, PPP2R3B, IGSF5, TACR3, ZNF814, BTBD3, IDUA, JAKMIP2, RYR2, PPP2R2B, ZNF610, ZNF551
Column: pone.0173723.s008.xlsx-B_AML_genes_in_dLOCKs-K562_UNC0638_K562_control_alpha0dot90
Caption: Table A in **S7 Table**  Gene sets.This file contains ten tables labeled A–D.(XLSX)  Click here for additional data file

Genes (138): ZIM2, ZNF83, ST6GAL2, MZF1, GRM7, SERPINB7, OR5L1, NPAP1, EPM2A, RYR2, OR5D13, IL15, ZNF816, NEK10, IGSF5, PEG3, ZNF480, ZNF765, LRRN1, ZNF600, ZNF235, OR5F1, ANK2, ARHGAP32, DOCK1, ZNF432, ZNF534, KRTAP10-12, KRTAP11-1, ZNF211, ZNF354A, CNTN5, CEACAM20, PPP1R1C, ZNF208, ZNF44, AJAP1, CADPS2, MLIP, TAS2R1, TRIM28, OR5L2, UGT2B28, TFAP2D, MUC5B, KRTAP19-2, CTNNA2, PXDNL, FSCB, ZNF551, ZNF347, ADAMTS5, TMEM132C, SHISA6, DYNC2H1, CTNND2, SERPINB3, TACR3, SCN3A, MGAM, ZNF543, ZNF530, CNTN4, ZNF107, ZNF844, SIPA1L3, OR5T3, ZNF134, XIRP2, CNTLN, ST6GALNAC3, KRTAP19-3, ZNF835, TRIM64C, RECQL4, ZNF443, OR2W3, RUNX1T1, PRKN, CSMD1, HCN2, TLR4, REG3G, ANKRD30A, VN1R2, OR2L3, ZNF665, AGBL1, JAKMIP2, RBMS3, PPP2R2B, MCTP2, OR4X2, OR5AS1, GPC6, PRIM2, ZNF875, TMEM117, GALNT9, ESR1, GRM6, GHR, NCKAP5, SGCZ, POLE, ZNF814, MAP2K6, TRIM49B, ZNF468, SPEF2, ANO5, CNTNAP4, SAMD12, RARB, ZNF91, PCDH15, PCGF3, FOLH1, KRTAP19-1, ZNF804B, ZNF610, FMN2, THSD7B, KRTAP10-10, OR2L2, ABCA13, ZNF773, ZNF611, PCDHB12, SEC16B, NAV3, SACK1B, STPG2, ZNF544, SLC24A2, MALRD1, CTNNA3, ZNF676
Column: pone.0173723.s008.xlsx-B_AML_genes_in_dLOCKs-K562_UNC0638_K562_control_alpha0dot95
Caption: Table A in **S7 Table**  Gene sets.This file contains ten tables labeled A–D.(XLSX)  Click here for additional data file

Genes (63): ZNF347, SAMD12, FOLH1, TRIM64C, RYR2, ADAMTS5, KRTAP19-2, ZNF443, SIPA1L3, ZNF211, ZNF875, MALRD1, NPAP1, LRRN1, KRTAP19-1, ZNF765, TAS2R1, PRKN, ZNF611, JAKMIP2, ZNF44, MZF1, GPC6, ZNF844, KRTAP11-1, ZNF544, ZNF773, OR4X2, ZNF468, PPP2R2B, CEACAM20, ZNF835, ZNF665, NEK10, TRIM28, CNTLN, ZNF551, ZNF600, CTNND2, ZIM2, AGBL1, IGSF5, PXDNL, RBMS3, ZNF816, ST6GAL2, CNTN4, ANKRD30A, ZNF235, PRIM2, TRIM49B, ZNF814, KRTAP19-3, VN1R2, TMEM117, GRM7, PEG3, FMN2, ZNF543, ZNF530, CADPS2, ZNF83, ZNF134
Column: pone.0173723.s008.xlsx-B_AML_genes_in_dLOCKs-K562_UNC0638_K562_control_alpha0dot99
Caption: Table A in **S7 Table**  Gene sets.This file contains ten tables labeled A–D.(XLSX)  Click here for additional data file

Genes (266): C10orf90, KLKB1, HLA-A, PRKN, KDR, TBC1D1, ALPK1, ACTN2, CDHR1, HACL2, CEACAM8, FHOD3, RBM33, CDYL, CENPF, ESR1, NTN1, KRT40, CEACAM4, JHY, ERG, GJD2, PARVA, KIF4B, POU5F1B, CARMIL1, BACH2, CPA6, ITIH2, OR2H2, ATP10A, THBS2, FAT2, SCN11A, EGF, ARHGEF10L, MAML3, SLC37A1, SLC25A37, CDON, KAZN, GIMAP5, PALM2AKAP2, HK2, MOCS1, LRIT2, CLRN1, AKAP13, PHACTR2, RUNX1, BCL11A, DEFA4, HHLA1, SLC7A13, CDH4, VNN2, MYCN, MTR, KRT32, OR10H5, RPSA, XDH, LIFR, BCR, KCNK10, ADRA1D, MYO3B, GCNT4, GZMK, GRIK4, PSD3, SORL1, ABCG2, ATXN1, IGF1R, OR10H2, FAXC, SULT1C2, SLC39A12, ANLN, NDRG1, FRAS1, NCKAP5, COL4A1, DRC11, ADAMTS17, GCNT7, EGFLAM, ACOXL, CLEC3A, UMODL1, RSPH1, SLC2A9, HSD17B7, ABCA1, NAV2, ST7, CD44, MYLK4, RNF186, ZC3HAV1, EGFR, SVOPL, TRPM8, AGGF1, HELB, CSMD2, PDZD2, OSBPL10, VSTM4, HOXA9, MTUS1, SIPA1L2, TGFBI, MAP2K6, CEMIP, DNAH14, DHX15, PRSS55, ARHGEF28, GSTA2, PIWIL1, PLCL2, SCN10A, AKAP12, TMC5, LIMCH1, CECR2, CHIA, RGSL1, MTNR1A, RSU1, ZNF860, TECTA, ACSM2A, ACAN, ANKRD6, TRMT9B, AHSG, CD300LB, LAMB3, BRAF, NTRK3, SPEF2, ADA2, MX1, CACNG5, C8A, NHSL1, ETS2, TMEM132C, CYP4V2, SH3D19, DCTD, TLN2, AK5, SYT15, PPARG, DOCK5, TRAPPC8, WWOX, PPP2R2B, FGFR1, AKR1B10, IL36A, KRTAP11-1, PSEN2, FCAMR, SLC24A3, LRP2, KIT, CACHD1, CD38, PREX2, GLB1, ACTL8, SLC1A2, MINAR1, LRIT1, SORBS2, PARP12, ZNF425, FMN1, ZBTB8B, TCL1B, TCIM, RXRG, PATJ, CHN2, PHACTR1, LAMA1, PTPRM, OR52I1, FAM111B, ZNF746, KANK4, PDP1, LPP, ALK, BAALC, OSBPL1A, FETUB, NCAM1, SERPINA3, PRSS1, MPL, CDH17, UGT1A6, PKD1L1, OC90, SLFN12, ABCA4, NEK1, ADRA1A, APOB, WDR48, SPAG17, ULK4, STON1-GTF2A1L, SLIT3, PTPN14, RNF175, GATA3, KIF16B, ITGA6, SALL4, SLC6A11, DNAH11, EPB41L4B, ZBTB2, ADAMTS16, GRHL2, KIAA1549, SCNN1G, LPA, HIPK2, ATP13A5, RARB, EFR3A, ECT2L, ANK2, TRERF1, IL36R, POU6F2, WLS, ZHX2, ANAPC4, RPS24, GSTA1, KMT2C, CMKLR2, XIRP1, PLXNA4, CYP4A11, HLA-C, LRGUK, GIMAP8, HLA-G, PGM1, ACP6, PKHD1, ALDH8A1, GNRH1, PLA2G2C, GPLD1, NRP2
Column: pone.0173723.s008.xlsx-B_AML_genes_in_dLOCKs-K562_control_K562_UNC0638_alpha0dot10
Caption: Table A in **S7 Table**  Gene sets.This file contains ten tables labeled A–D.(XLSX)  Click here for additional data file

Genes (156): PKD1L1, OC90, ADRA1D, IGF1R, PRSS1, GCNT7, MINAR1, NDRG1, ADAMTS16, BCL11A, AKAP12, GRHL2, NEK1, LIFR, FRAS1, ACOXL, VSTM4, THBS2, XDH, GIMAP5, OR52I1, TMC5, KANK4, HOXA9, HHLA1, LRGUK, ANLN, ACTL8, DNAH14, CDH17, SCN10A, CSMD2, SLC6A11, ALDH8A1, ATXN1, PIWIL1, BAALC, AKR1B10, TRERF1, PLXNA4, EGFLAM, TLN2, ARHGEF10L, ALK, KLKB1, ZC3HAV1, FAXC, GSTA2, ITGA6, ACP6, BCR, XIRP1, SLIT3, ESR1, SLC2A9, ANKRD6, SCN11A, PDP1, WWOX, LRP2, ANAPC4, BRAF, CENPF, MYLK4, ETS2, SORL1, LPP, DHX15, ULK4, NAV2, MYCN, PTPN14, ZNF860, ADA2, CYP4V2, PHACTR1, SLC7A13, OSBPL10, CLRN1, MTNR1A, C8A, WDR48, NTRK3, RPS24, PRKN, LIMCH1, PTPRM, SH3D19, KRTAP11-1, CDH4, MAML3, NHSL1, LAMA1, ERG, GSTA1, SLC1A2, EGFR, KDR, ACSM2A, TRMT9B, ADAMTS17, RXRG, ZBTB2, KMT2C, GZMK, PATJ, CDYL, KAZN, PRSS55, OSBPL1A, NCAM1, PKHD1, STON1-GTF2A1L, CLEC3A, FMN1, KIT, CHN2, KIAA1549, RBM33, PSD3, CARMIL1, CECR2, UMODL1, POU6F2, CD38, MOCS1, SVOPL, RPSA, RSPH1, GATA3, HSD17B7, ATP10A, GRIK4, NCKAP5, PLA2G2C, RSU1, PGM1, PSEN2, CEACAM8, FHOD3, SORBS2, ITIH2, DOCK5, EFR3A, CPA6, CHIA, NRP2, SALL4, LPA, PDZD2, SLC37A1, GCNT4, GIMAP8, FGFR1, POU5F1B, PALM2AKAP2
Column: pone.0173723.s008.xlsx-B_AML_genes_in_dLOCKs-K562_control_K562_UNC0638_alpha0dot05
Caption: Table A in **S7 Table**  Gene sets.This file contains ten tables labeled A–D.(XLSX)  Click here for additional data file

Genes (47): LIMCH1, EGFLAM, PTPRM, ADAMTS16, HHLA1, POU5F1B, PLXNA4, CDH4, LAMA1, OC90, TLN2, SCN11A, DHX15, NHSL1, LPP, CSMD2, PSD3, SCN10A, CLEC3A, MYCN, SLIT3, EFR3A, XDH, BRAF, MOCS1, ULK4, PHACTR1, WWOX, PALM2AKAP2, CDYL, CLRN1, FHOD3, RPS24, GATA3, PDP1, NTRK3, SORL1, RBM33, SORBS2, KAZN, NCAM1, ATXN1, ALK, CDH17, WDR48, ACSM2A, ATP10A
Column: pone.0173723.s008.xlsx-B_AML_genes_in_dLOCKs-K562_control_K562_UNC0638_alpha0dot01
Caption: Table A in **S7 Table**  Gene sets.This file contains ten tables labeled A–D.(XLSX)  Click here for additional data file

Genes (281): TRIM44, CNTLN, CRADD, CA1, ZNF462, XYLT1, ARMCX5, SCG5, FOXO1, PRDX4, IL1RAPL1, ABCA1, TASP1, PLS3, L3MBTL3, ACYP2, AASS, MTFR1, PRKD1, LRIG1, OXCT1, ZNF510, ANGPTL5, PDZD2, STK39, PHLDB2, PLXNC1, STAB2, CYYR1, ST7, ANKRD6, OR5A1, WDFY2, OSBPL1A, BCAR3, DGUOK, SPANXA2, HS2ST1, ASB9, ATP7B, CRACD, CILK1, PDIA5, PDE4D, ATP2C1, IL12RB2, NLGN1, E2F7, KLF12, GNA12, AKAP7, NR2F2, HS3ST1, TCF4, EXOC1, SH3BGRL2, AFF3, AUTS2, TBC1D4, DOK6, ELOVL6, PFKM, BICD1, GNAQ, EFHC1, BTBD8, LIMCH1, DIAPH3, ADAM19, JAK1, SERPINE2, NAV1, PRELID3A, MMD, ABCB1, ESM1, DNM3, STX11, ZNF165, MRPS28, JMJD1C, MTREX, NOSTRIN, PRMT6, LIN54, ARGLU1, SMC2, BCAS4, GPRASP2, CD109, RTN1, SELP, DAAM1, TNFRSF21, ALG14, TPD52, CABLES1, PRPS2, JAM3, PAPPA, LDOC1, SEMA6A, ATP13A4, WDR59, AFF2, SPRED2, CMTM7, BACH2, SMARCA1, TMPO, TIPARP, LRCH1, PIR, MED30, CCDC81, PAG1, KLHL13, FGF13, WDR47, ASCC3, HAT1, STAC, GALNT10, ZNF215, SGCE, ROBO3, PCSK5, ZFAND5, ZNRF3, SPTLC2, VWA2, CDH6, RYR3, ME3, PTPN11, CXCR4, CDC14B, ABCC4, POGLUT3, MYCT1, NFIB, SLC71A2, GSTCD, PROM1, DOCK10, SLC47A1, ABLIM1, DNA2, PAX5, TANC1, DOCK1, TAFA2, EFNB2, MMP3, NFIA, CTDSPL, FASTKD3, MGLL, TPRKB, MCTP2, FREM1, WDSUB1, ZNF334, GRAMD2B, SNX25, SHQ1, SLC44A1, MED12L, RAB12, PTPRD, TAF4B, CDC42SE2, CPVL, GLRB, ZNF184, ADNP, DYNC2LI1, ATP11C, ATM, SALL4, LAPTM4B, TJP2, MELK, SLC25A12, EXOC4, DSG2, RFTN1, NECAB1, TTC28, TRIM58, MPDZ, PON2, COG6, ARID5B, AMOTL1, RFC1, CXADR, GALNT5, MYH10, UTRN, PRKG2, CMTM8, THBS1, EPB41L3, RNF144B, PELI2, PAWR, PUM3, FHIT, BCL2, CNKSR3, LRBA, SGIP1, SLMAP, DARS1, IQGAP2, ZNF385D, PECR, SCRN1, PRTFDC1, TEK, CCDC15, LDLRAD3, MAPRE2, PPP1R9A, EBF1, PLCB1, PON1, TEX2, PIP5K1B, CENPP, HRK, CCDC146, SPC25, PDE4B, TMEM200A, PLS1, MAP7, MRTFB, PBX1, MAP3K4, GPR119, SEMA3C, NR1D2, LHFPL6, RPGR, THNSL1, TXN, NPR3, B3GNT5, AIG1, BCL11A, ANXA3, LEF1, ARHGEF12, ATP9A, PSAT1, CDH20, RUNX2, PDZRN4, HELLS, B4GALT6, PGM1, FAM81A, MBNL2, PGM5, MPPED2, CLTRN, KIT, ZNF277, PKP4, TPK1, GARNL3, CCDC70, CDC20B, GPRASP3, ZNF827, HLF, BCAP29, MND1, EIF3H
Column: pone.0173723.s008.xlsx-D_GSEA-enriched_gene_sets-Gene_in_AML_CD34_0_05_dLOCK
Caption: Table A in **S7 Table**  Gene sets.This file contains ten tables labeled A–D.(XLSX)  Click here for additional data file

Genes (67): MED12L, EPB41L3, TMEM200A, AFF2, ABCC4, PRDX4, SCG5, LRIG1, IL1RAPL1, CYYR1, PKP4, ZNRF3, ZNF827, GALNT10, DOCK10, SLC71A2, CDC20B, NPR3, LAPTM4B, BACH2, PTPRD, PRPS2, CCDC81, E2F7, ZNF184, EBF1, AUTS2, IQGAP2, RFTN1, ARID5B, TRIM44, FREM1, SEMA6A, RAB12, TNFRSF21, PDZRN4, SLMAP, CNKSR3, BCL11A, NFIB, PRMT6, KIT, TANC1, LIMCH1, SMARCA1, HLF, CNTLN, WDSUB1, PGM1, KLF12, PLXNC1, ZNF462, ZNF385D, PAPPA, PIP5K1B, SPANXA2, AFF3, PBX1, FOXO1, MED30, PRKD1, DIAPH3, ME3, XYLT1, PLS3, NFIA, LDOC1
Column: pone.0173723.s008.xlsx-D_GSEA-enriched_gene_sets-Gene_in_AML_CD34_0_01_dLOCK
Caption: Table A in **S7 Table**  Gene sets.This file contains ten tables labeled A–D.(XLSX)  Click here for additional data file

Genes (540): JOSD2, MOCS1, WAS, TFE3, NSMCE3, BCAP31, CCBE1, RBP3, CRYL1, RYR1, COL22A1, SHISAL1, HS3ST4, TMEM45B, ADCYAP1R1, LCE3B, CCK, NCAN, LCE1D, SLC22A12, PLXNA3, KIR2DL4, ARHGEF18, BNIP3, MMEL1, ZNF556, MRFAP1, RHBDD2, CST2, ZNF600, MRFAP1L1, ADCY8, DAPK3, SLCO2A1, SNRPN, PODN, PCGF3, IDUA, TMEM38A, SHANK2, CASP14, SPRR3, PCDHB8, TREX2, TOLLIP, UBL5, SPATA19, NTN1, MYL7, ARHGAP4, GRIN2A, THOC2, LSS, ASB1, ASMTL, PRKCZ, SLC35F4, POLM, RNH1, VAV2, PCDHA4, RAB20, NADSYN1, KLK8, ZNF160, SLC1A7, CSMD2, OR4A47, PAX1, SASH3, GP2, S100P, HAPLN3, ALKBH7, CTNS, LEP, KRTAP10-4, NECAB2, PSPN, NCK2, MAGI2, POLDIP3, FEZ1, DHCR7, VIPR1, ASPA, HIP1, CHCHD2, NEK10, VRK3, PLD5, PRSS22, GLDN, ZNF200, ZNF223, CYP3A5, TEKT4, UBE2G2, MAN2B1, KRTAP5-10, CTAGE1, HK3, SYT3, OGDH, ATP9B, GJB5, CYP2S1, GIMAP2, TMLHE, LY6E, SSTR2, OC90, BMPER, FCAR, RFLNA, CPT2, BFSP1, PCSK2, MCOLN1, MFGE8, UGT1A1, ZNF8, PTK6, KATNIP, MEFV, RBM3, ZNF682, EBP, ADAMTS7, LRRC4B, IRX1, TAFA5, GIMAP4, TNFSF14, ADORA2B, AIPL1, SYT17, SLC25A43, ZNF250, TMEM185A, STEAP3, NRN1, ZNF648, ZNF2, PKNOX1, OBP2A, PTGR3, NLRP4, ZNF763, ZNF606, PIGG, LYPD2, H2AB3, ZNF454, PHACTR3, PIWIL3, MSX2, CSMD1, TMEM132D, CRHR1, NHSL2, TIMP1, FRMD1, DFFB, IDH3G, AP2A2, FRMD4A, COMMD5, RPS6KA4, WDR13, DDX51, PROX1, MRPS6, ZNF616, ZNF665, ZNF573, HELZ, LRGUK, LRRC4, POR, KCND1, NLRP8, CDK10, PRR5, ALDH4A1, TPSG1, SLC49A3, PANK3, DNAAF11, USP11, TPSAB1, B3GALT5, BRD1, DNASE1L1, COL27A1, KIR3DL3, PEX11G, GJB4, GIMAP8, GDAP2, MAEA, SPTLC1, MAPT, CST1, ZNF182, BCL11B, ZNF564, CPSF2, SLC41A3, NCOR2, SUMF2, GPR143, MTMR14, CAMK1D, KLK9, PRAMEF12, HGFAC, EFCAB6, KIF26B, OTUD5, BCORL1, KLK7, KRT32, PIN1, CHFR, NSDHL, RFXANK, SSR4, SLC25A33, PCDHB15, TBL1X, CPA4, MAP2K3, OR4S1, RETN, CTSH, TBC1D22A, UBD, SERPINA1, OR7C2, CCDC22, YTHDF1, FTO, BOK, MED12, TMEM120A, MYO1F, AGXT2, LYST, CACNA1H, EPN1, PROZ, GRIPAP1, CLSTN2, AKR1D1, ADAM12, ZNF490, SLC24A4, ZNF232, PRKX, GGT1, LRRC56, ZNF430, CDH23, PUF60, FGFRL1, ZNF486, IFT38, TIGD7, SNX20, GPR108, PGBD5, PRB4, TAF1, GAK, RXRA, PRICKLE1, KCTD7, NR2C2AP, VARS2, CFP, S100A9, DPP10, PTDSS2, METRNL, SLC66A2, KIR2DL1, LILRA2, GIMAP7, SLC19A1, DLGAP4, FAM3A, TNFRSF18, PPP2R1A, ZNF358, STK32C, PCDHB9, DIAPH1, DYSF, GAB3, GAS7, FCN1, ATP6AP1, ZNF234, RNF126, ADAMTS2, CLPP, SCGB3A1, ZNF613, ACTL8, ZNF547, BRI3, NAT1, MEGF11, GDI1, STX8, TDRD5, CAPN13, STK25, TRIML1, CLPTM1L, MAD1L1, RTN4RL1, BDKRB2, PCDHGB4, KIR2DL3, LRRC27, NRBP2, QTGAL, ZXDC, KCNJ6, SULF2, ABCD1, S100A7, SACK1H, PTPRF, ARSF, PNPLA6, CST3, CACNG1, ANKRD30B, KRT17, ZNF784, GATA6, SNX12, ZNF263, FAM120B, TULP2, CACNA2D4, TRIM4, PNPLA7, PIM2, ZNF264, SLC35D2, PID1, SLC35A2, LRPAP1, NCAM1, GALNT11, TIMM17B, VAPB, GIMAP6, ELK1, LAMP1, PTPRN2, KRTAP5-11, ARAF, MAPKBP1, ZNF577, SIGIRR, DRD1, ZNF69, C1QA, NAPSA, PEPD, UGT1A4, EXOC3, SLC29A4, ZNF792, CPA5, BSG, DAB1, ZNF14, PDZK1IP1, G6PD, CYP19A1, SCRIB, EVI5L, HDAC4, FOXO4, ZNF540, GPKOW, TPPP, GRID1, SPACA5B, PCDHGA7, GZMM, NPHP4, WFDC6, FIZ1, POLRMT, MX2, ZNF671, NDUFA10, IGF2R, STXBP2, MFSD11, SLC35B4, FBXL12, ZNF714, OSCAR, BANP, PPP2R2D, BAX, IKBKG, PCNX1, ELF4, S100A12, FAH, S100A7A, RDH13, DMXL2, AEBP1, PLA2G2D, AACS, CCDC3, GOLGA3, HDAC6, ZNRF4, PLP2, NUCB1, SLC2A9, OR7G3, GAL3ST1, UBL4A, KCNF1, MRPL41, APBA3, LILRB1, DUSP22, PRICKLE3, FLNA, SOX8, TRMU, FAM20C, PRAF2, PHF2, CBFA2T3, IRX2, RENBP, ZDHHC9, ZNF773, ZNF467, ZMYM3, TRAPPC5, CDC34, COX4I1, FAM50A, SLURP1, RPH3AL, EMD, TBC1D3C, ZFP14, ADAMTSL2, P2RY4, GPR35, MIER2, DAPK1, MAGEA2B, CCDC27, KCNMB4, DIP2C, JAKMIP1, ZNF185, CCDC127, NRXN2, SLC5A3, SSU72, ZNF524, ZNF57, OSBPL11, IRX3, CTDP1, LPCAT1, PLA2G4B, RGS9, TLR5, EEF1A2, RIPK4, TUBB6, TMED3, SPINT4, ALDH1L1, ARC, SERPINA4, KLK5, DNER, BRSK2, FAM3B, SLC39A11, OPN1LW, MBTPS1, KRTAP10-5, TNS3, CCNQ, SYDE1, ZDHHC11, XRCC2, SMPD4, COP1, INPP5A, NPEPL1, PCDHGB3, RPL31, KLF13, TRIML2, S100A8, CD99L2, ARSD, SPRR1B, GNAS, CHMP1A, BRD9, ANKMY1, HSBP1, PLEKHG3, CTBP1, IGSF5, CCT8L2, OR7G1, PQBP1, KRT9, MAN2B2, TP73, EPPK1, ABR, ZNF517, OTOF, SLC10A3, ATP5ME
Column: pone.0173723.s008.xlsx-D_GSEA-enriched_gene_sets-Gene_in_CD34_AML_A_0_95_dLOCK
Caption: Table A in **S7 Table**  Gene sets.This file contains ten tables labeled A–D.(XLSX)  Click here for additional data file

Genes (166): SSR4, OSBPL11, TPPP, SPACA5B, OR7G3, IRX1, FLNA, SLC49A3, PCDHB8, ZNF182, HSBP1, EXOC3, SLC35A2, APBA3, BCAP31, ZDHHC11, BNIP3, BRSK2, EPN1, PROZ, TAFA5, ZNF263, PRAF2, RDH13, ATP6AP1, SOX8, CCDC22, GZMM, TBL1X, PQBP1, ZNF264, DNASE1L1, ADAMTS2, CDC34, CACNA1H, SLC66A2, SULF2, ZDHHC9, DHCR7, TBC1D22A, AIPL1, PIGG, IRX2, LSS, CST3, GRIN2A, PLXNA3, KIR2DL1, PRICKLE3, FCAR, PCGF3, LRPAP1, BRD9, NSMCE3, CCNQ, ZNF454, TOLLIP, TREX2, AP2A2, GDI1, FAM120B, PHF2, SLC10A3, SUMF2, GOLGA3, BRI3, SERPINA4, WDR13, STK32C, IRX3, ZNF8, SNRPN, ZNF773, INPP5A, EMD, TIGD7, ELF4, AACS, ASB1, TPSAB1, PID1, ATP5ME, ZNF792, PPP2R2D, DIP2C, RENBP, SLC39A11, PLP2, ZNF547, XRCC2, ANKMY1, FTO, KRTAP10-5, PCDHB9, MRFAP1L1, GPR143, ZNF600, FAM20C, OTUD5, HK3, CTDP1, PEPD, ZNF69, IDH3G, ZNF671, S100P, LPCAT1, BCL11B, MEFV, RXRA, UBL4A, IFT38, MAD1L1, OR7G1, GRIPAP1, HDAC6, MAN2B2, UBE2G2, ARC, ZNF160, GPKOW, MIER2, WAS, DNER, BSG, OBP2A, CHFR, RBM3, DAPK3, SHANK2, BRD1, NLRP8, YTHDF1, CST2, FAM50A, PCDHB15, TPSG1, HS3ST4, NPHP4, BCORL1, KCND1, TFE3, TRIML2, PRKCZ, PCDHA4, CLPTM1L, EBP, SLC41A3, SASH3, FCN1, SERPINA1, ARHGAP4, NLRP4, TIMM17B, FAM3A, KIR2DL4, PRR5, PIM2, LAMP1, KIR2DL3, TRIML1, ZNF763, ABCD1, COL22A1, ZNF200, BANP
Column: pone.0173723.s008.xlsx-D_GSEA-enriched_gene_sets-Gene_in_CD34_AML_A_0_99_dLOCK
Caption: Table A in **S7 Table**  Gene sets.This file contains ten tables labeled A–D.(XLSX)  Click here for additional data file

Paper: PMC5354391 (part 19 of 19)
